Paper: PMC12132246 (part 6 of 10)
Source: Rummagene, which extracts columns of genes from supplementary tables. Genes are given as human symbols even where the study used another organism, and not in the table's order.

Column: media-2.xlsx-LibraryDIA_1__DIA-NN_R3-Supplemental_Data_S1_Single-run_result_LibraryDIA_1__DIA-NN_Replicate_3
Genes (2152): EXOSC5 ABHD14B RAP2B HMGN1 CHMP2A PPIF DNPEP AHNAK NDC80 NOP2 ARPC2 GTPBP1 RPS27A DNAJC7 ILF3 SWAP70 MGAT1 ACOT7 CLIC4 CRLF1 WDR36 PKN2 HSPA9 RCL1 TGFB1 CRK PGM1 GPRIN1 RPS24 PFKL BASP1 G6PD TMEM132A PSMD10 LARS1 SNRPD3 EEA1 ARID3A NAA25 THOC7 RRP12 FLNC CAT WASF2 AHSG MANF PPIL4 EIF4E CHD4 BCCIP WARS1 NUTF2 PSMD3 EXOSC7 SCYL2 RNPS1 SEMA3F COL18A1 RDX ANKRD17 PPP1CA NUP214 PLRG1 PCYT1A PTK2 EEF1B2 HABP2 MID1 TFRC ARL2 DLGAP4 RPL30 EIF3J HSPA8 EEF1E1 GDF15 MSH2 PDRG1 CD2AP VAT1 TIA1 ILF2 RPS3A USP11 SAFB TRAPPC6B TUBA1A GPI HIKESHI PCOLCE NSF TP53RK PPP1R7 POLR2B MOB3A MCM4 AARS1 LRRC59 LYN BAIAP2 CAB39 CSNK2A1 ATP6V1C1 RTN4 BRK1 ANP32B SEPHS1 CSRP1 SEPTIN10 FBL ACTC1 VPS26C PDLIM5 TKT ACLY THBS3 AKR7A2 BORCS6 BMP4 QRICH1 PYGL CUL2 RPL11 PNPT1 DYNC1H1 ACBD3 ILK DARS1 NSUN6 PDCD6IP PPP2R1B GGA1 EIF2S3 ITIH3 MDK EIF4A3 HIP1R PRRC2A FN1 TRMT1 HSPA14 HDGFL2 NUDCD2 FLII ESD HPF1 POLE3 PLAT ARPC3 OTULIN HK1 EXOC7 RBM17 ITGA6 CKAP5 FBXO22 FUBP1 KIF5B G3BP2 API5 LTA4H RPL9 UROD PPP2R5D SF3B4 EEF1A2 SF3B5 ACOT13 PFAS LMNB1 DHX16 RUVBL2 EPHA7 HIP1 NIBAN1 DPYSL2 HINT1 ALB SDCBP HSPD1 LUM CS SEMA4C GDI2 WDR48 IREB2 NCAPD2 UBE4B ALDOC ADRM1 EEF1G TRMT5 PSMD13 PRKAG1 MYL6 RTF1 EIF4E2 ACSS2 SRP14 UBA6 MED11 NPLOC4 NAMPT LAP3 STXBP1 ARHGAP1 UBR4 NUCB1 TUBB2A UBE2O PRPF4 ATP6V1D SEPTIN2 EIF4A2 HNRNPAB MAPT SF3B6 MAP7D1 PDS5B GSTM3 PAPSS1 STAG2 PSMD1 NIT1 TBCD CBX1 MPST IGF2BP1 DYNC1I2 PGLS LMNA RAB7A PIN1 LUC7L2 TRIM28 GASK1B UBE2N RPS8 PCM1 TUBB4B PLXNB2 LIMS1 GPC3 ECHS1 PLP2 DBNL LPP TAGLN2 NELFE CPD PDCD6 KRT2 ICAM5 PPIA RPS9 RPL8 SNRNP40 FBLN1 SH3PXD2B TIMM13 MASP1 SEC16A DEK SPG21 ACO2 RPL17 PDAP1 WDR77 IMPA1 HYOU1 RRM2 CHMP4A ACTR1A SERPINF2 MCTS1 PUS1 PSMB3 GOLGB1 AVL9 VWA5A NXF1 UPF1 DHX9 EPHA2 HGFAC PSMB5 CSNK2B TAOK1 THRAP3 BTF3L4 CRKL EZR CNOT1 CSTB CLSTN1 CCT8 WDR43 ANXA2 NUDT5 KRT9 IPO5 MAN1B1 CNOT4 UBAP2L AP1B1 SMU1 SNX9 EIF3D PSMA1 CCT3 ELP2 COPG2 RPL27 AFDN EML1 APP NANS RBBP5 SDF4 CSTF2T ABI2 RAB4A CRIP2 STAM2 TTI1 PFDN5 TMA7 MORF4L1 UBQLN4 ADGRG6 OSBP NHEJ1 METAP1 FARSA HAPLN3 ATG5 TFG ACTR2 RAB3GAP1 CAPZB DDX6 PPP5C IDE KPNB1 NAP1L4 METTL1 MMP15 ANK2 RPAP1 SF3B2 HERC4 GPHN CPSF6 PARP1 OGA RO60 STK26 TP53I3 TUBB3 BDNF UGP2 UBE2T CNN2 PATL1 EWSR1 SERPINF1 RPS13 VPS51 SRRM2 RPS11 CDC42 TATDN1 TRIM33 SEC24C CBL PPFIBP1 CAPN1 CAPN2 DYNC1LI1 CCDC25 ACTN1 H4C1 ZC3HAV1 RANBP9 CD9 TSG101 UPF2 ARPC4 BCAR1 IGF2 GTF2I MTHFD1 EFEMP1 BLVRA POLR2C RPL18A THOP1 TOR1B SNX1 SBDS VPS33A TKFC HUWE1 PLPBP RPSA ATXN10 STRN3 CCDC22 HNRNPA3 DYNLL1 ENY2 AHNAK2 HDAC2 DAZAP1 RNF123 MAP1S ACAT2 GSTK1 PDCD10 COL1A2 HOOK3 B3GAT3 PSMD8 CASP6 PPP1R21 SEMA3C RPL12 CTTNBP2NL ARFGAP2 SART3 MAVS JUP CTSB BAG3 SMARCD2 MYADM DNAAF5 RUVBL1 TPI1 ZC3HAV1L CAD MCM7 SZRD1 GRPEL1 B4GALNT1 USP14 CD81 RPL5 TSC22D2 RNMT PUS7 CLTC TBC1D15 NIT2 GYG1 PITPNC1 COPA SEMA3D RABGGTA EIF6 VPS16 CHEK1 SMAD4 ANXA5 APLP1 PIN4 VBP1 SLK ERP29 UBQLN2 SRI MAP2K1 NLN NRBP1 SLTM HLA-A RPL35 RPS26 RIC8A CAND1 RPIA STIP1 LTBP3 SNRPD2 GDF11 XRN1 IGFBPL1 UBE2K SLC3A2 RPL35A GSK3A TTC5 SNRPE IARS1 FAM124A NSMCE4A IRGQ BSG TRMT112 RPL7 ARPC1B VPS25 SMC3 COPE A2M PPM1G SHTN1 ADSL DNAJC8 KPNA3 RSU1 TK1 PITPNB ST13 CHMP5 EIF1AX POLR2E NCDN GBA1 VIM RAD50 SPECC1L NDRG3 RTN4R NCAPH GLMN RFC2 ETF1 PAFAH1B1 GNPNAT1 MMP14 SMS AP1S1 CTNNB1 GSTP1 CUL4B BTF3 RACK1 MDH2 FN3K SND1 EML3 AP3S1 IGF2BP2 SUPT6H TRMT61A ARL6IP1 MRE11 CAND2 AASDHPPT LGALS3 WBP2 RPA2 HGH1 CYCS LSM3 ADSS2 LUZP1 YKT6 RPL29 DRG1 PSMC2 RAP1GDS1 PHACTR4 DCAF7 HMGA1 PRKG1 LCMT1 RNF114 SMYD5 ACAP2 SEC31A HSPA5 PRPF31 ECPAS EIF3A RAB1A KNTC1 TES MAPK3 CAP1 NACC1 ALDH7A1 SNRPA1 TALDO1 SMC6 ZYX COPG1 AHSA1 ESYT1 SMARCA5 FASN SUPT5H FERMT2 GTF3C5 PDGFC SORD FKBP1A POLR1F TCEA1 ACACA PSMC5 HBA1 RNASE4 PTP4A2 ARF6 CNBP PKM EIF2B4 ILKAP TCP1 SCAF4 HMGB1 FUS UBA2 C7 YARS1 PPM1B KNG1 PPCS TBL3 OSBPL11 ITGB1 EIF4B ARHGEF12 SNX5 MVP GSN STK24 WASL COL6A1 EIF3B RANBP3 TOP2B PLOD1 RAB11B RPUSD2 TCERG1 ACAT1 PSMB1 ARHGAP17 DDX17 ACAA2 SPR ATP1A1 GGH ASPSCR1 ASH2L ADGRL2 ATP5F1B ATP6AP2 ZFR CAPZA1 SEC24B EP300 KDM3B GNE ENO3 SMAP1 ARPC5L CUL5 CUL3 STRN EIF3H COMMD3 VPS26A TXNDC5 AP1S2 PFDN6 IRF2BP2 RAB6A NUDC NMT1 GTF2F2 PFN2 ECM1 RAB5A CWF19L1 PSMA7 KIF23 OSBPL9 BUD23 GYS1 TPT1 ARF5 CPSF1 CUTA WDR75 DUSP3 SAC3D1 COPZ1 PARVB DCUN1D1 FKBP5 UBE2M F13B MPG ISOC1 ELOB SMC1A RAB2A PWP1 SNX6 ARF4 USP8 NAA10 SKIC8 RCOR1 YWHAQ TSLIG3B CIAO1 RPAP3 STAM CDC42BPB SF1 EPHA4 COG7 TOP3A GPD1L HNRNPUL1 DDAH2 FSTL3 CLASP1 TUBB UBA1 ATXN2L AK1 PRMT5 METAP2 LGALS1 QSOX2 PSMA5 UFC1 EFHD2 GNPTG CCAR2 MAPRE1 PEBP1 FOXK1 ZNF428 PPP2R5E MMP10 NAA20 SNX12 PRCC PSMD2 MOV10 COTL1 GAMT RPL19 GNAI2 CAP2 COPS2 ALDH9A1 HNRNPF CPSF3 PRIM1 MED1 DCTN5 AMPD2 RARS1 PURB ATP6V1B2 APEX1 RPL10 CHEK2 LTBP4 AP2A2 S100A11 IGF2BP3 HMOX1 FXR2 POLR1C GATAD2B TRIM25 ANK3 PPAT PPIL1 TOP1 COPS7B FAM50A DPYSL5 SKP1 JPT2 PSMG2 UBLCP1 TDP1 C15orf40 ARHGAP12 HSPA4 COIL PGAM5 UBFD1 ELP1 RPS5 MDC1 MED20 DCTN2 RAE1 ACTL6A PSME1 TXN XRN2 METRNL MRGBP NELFB COMP PSPC1 PPP1CB RPS20 HSPA1L LOXL2 PDIA4 MAPK1 SUPT4H1 LAMB2 SRP72 C1QL4 RCCD1 TLN1 YBX3 TSLIG3A DYNLT1 DPH2 NUCLEOLIN PPM1F SNW1 DPH5 PDXK LTBP1 RPL3 MED18 AP2B1 KLC2 RBBP4 YTHDF2 PRKAA1 USP5 PDS5A ALKBH8 WTAP DNM2 RBMX PFKM PSIP1 SIN3A PARN ALYREF GNA13 PTPRS PRPF38B KRT10 HNRNPA2B1 CCN2 SNRNP70 MET QARS1 MRTO4 ATIC DPF2 CCAR1 PSME2 ALDH1A1 TOM1L1 AP3M1 COL5A1 TCOF1 NUP205 EHD4 SSB LRRFIP1 POLR1G TOMM70 CLINT1 BZW1 COPS6 DTYMK ARMC6 DCK PDLIM1 WFS1 AK2 CC2D1A VAPA DCTD SF3B3 AKAP8 PRMT3 COMMD3-BMI1 VPS4B CTBP1 GC XPO7 SRSF3 ROBO1 GAK SERPINE1 C9 PSMA6 UFL1 CDC37 SMARCA4 PAFAH1B3 STAT5B GARS1 KPNA6 MAT2B EIF4G1 PRNP GET3 PSAT1 TENM3 NDUFA8 GIGYF2 TPM3 TBCC BAIAP2L1 HIBCH DDX23 CNDP2 PSMB6 RBM27 SPAG7 CORO1B NME3 PTPN11 SPAG9 CPOX HSP90B1 NPM3 U2AF2 NOLC1 GCLM FKBP3 TUT4 PPIB EXOSC2 CMAS GMPPB ANXA1 MRC2 CRYZ PLCG2 QSOX1 TM9SF3 SKIC3 BZW2 PRDX5 SYNCRIP CERT1 MBNL1 CUL1 POLA2 DCXR STAT3 EIF2S2 HNRNPC DOCK1 YWHAE NPM1 SRSF6 TBL1XR1 FAT1 CLIC1 YLPM1 RSL1D1 RPS4X SFPQ SERPINC1 COPS4 THY1 TARDBP CHRAC1 ADGRE5 SNX17 SMC4 PRKDC MTDH STRAP EIF3K PGM3 EIF3L AQR NUF2 IGF2R GIT1 FAF1 PCBP2 PAXX TFCP2 UBE2Q1 CSNK1A1 PSMF1 THOC6 ATL3 PCBP1 NUP62 DNAJB1 RAB21 PRMT7 EIF2A MTMR6 NELFCD QTRT1 GABARAPL2 PSME3 RCC2 PLAU BACC1 BMP1 UBTF STAT1 ITIH2 UFM1 MED23 XRCC6 PCNA CIAPIN1 WDR82 PA2G4 APOE KHDRBS1 NARS1 SMC2 POLR3C PLCB3 HDGF LDLR CSRP2 CNOT3 SF3A2 PEF1 IGFBP3 PSMC6 HNRNPH3 HK2 ENO1 TXLNA NEK9 ITPA PYGB TENM2 KIF11 WDR47 EIF3F GNB1 SNRPB2 NUFIP2 RCC1 CFL1 SEPTIN9 PYCR3 RALY GNA11 SCFD1 ZRANB2 NAA15 LDHB AIFM1 NAGK BAX FHL2 IGFBP2 PLIN3 METTL5 RPL4 ERH SMARCD1 CCT7 NUDCD1 SLFN14 VPS29 PPP4R2 BUB3 EIF4H HSPH1 FIS1 SEC13 STUB1 GRN RBM3 GCA SERPINB6 ENSA COL2A1 ATRIP SHMT2 SETD3 MBD3 PRRC2C MRI1 MCM6 ATG4B PRMT1 TGOLN2 RHOC PRPS1 PAK2 BLVRB SRC PDIA6 LRPPRC NOTCH2 HSPB1 TRA2B C3 CAVIN1 MARCKSL1 EDF1 FRG1 CRYZL1 ELAVL1 GRB2 ARPC5 EXOSC8 NFATC2IP MYO1C ARID1A SPTBN1 MAP4 ITIH4 NCAPG KTN1 PGK1 AHCYL2 GLG1 LRP1 EFTUD2 ERI3 SEMA3A CSDE1 AKAP8L SUB1 PRPSAP2 CNN3 DNAJB4 CHST14 POGZ WDR13 HNRNPD RPRD1A CTPS1 WDFY1 VRK1 SEC22B COL3A1 GSTO1 DIABLO PUF60 CWC27 RPL22 CCDC6 PSMD4 PRPF38A GANAB SPAST CFL2 GNAI3 SARNP GEMIN5 NUCKS1 CHMP1A HADH SAFB2 EPN1 RPS2 VPS45 SUGT1 ROCK2 RPS18 HSP90AB1 AKAP12 C11orf68 NUP54 USP10 TAF15 VTN SHMT1 DDX18 DAG1 F10 DPP3 ETFA PSMC3 PSMD14 ARHGEF7 CELF1 APLP2 AP3B1 ATF6B POSTN PHF14 EXOSC9 OLA1 CAPRIN1 MTOR OTUB1 CSTF1 KPNA4 RAB5C ZMYM3 SERBP1 SAAL1 CMTR1 WDR4 CDC73 PCNP EED PPP2R1A CCT4 TIAL1 ZNF326 MMP11 SH3GL1 LHPP GPC1 ATP6V1A SGTB TTC1 CUX2 NUP88 WDHD1 TOX4 WIPF2 HDLBP FAHD1 ZNF207 HNRNPA1 CPNE1 RPL23A COMMD6 HNRNPL GIPC1 GNB2 RRBP1 TUBB6 CEMIP2 HSPA4L TBC1D9B KRT5 PHF5A UBE2S CENPV SEC23B BORCS5 DHX36 BROX RRP9 DKK1 PTPRZ1 SF3A3 NRDC WDR1 SHPK PSMD12 PAPOLA KARS1 RPS21 GDI1 TMOD3 H1-5 DST FN3KRP TPD52L2 VCL FMOD USP7 F5 UNC45A C4A SF3A1 HS1BP3 PFDN4 SMARCC1 CTPS2 PFKP VARS1 SF3B1 PALLD VASP RTN4RL1 STX7 ECHDC1 PSMB4 ABCF1 MAP2 AP2A1 RPLP0 KDM1A MGAT5 VCP PTGES2 VAPB TRA2A PDIA5 COL6A2 ACTBL2 KIF2A MED4 YAP1 EDC4 PTPN23 NME1 DYNC1LI2 CTDP1 ADISSP FAM3C PRPF8 EPN2 UBE2V1 GCN1 DBN1 SAE1 CHST3 NECAP2 USP48 NUP50 DDX39B BRD4 MED25 DLD DUT MPRIP TPR APOH GNAI1 RAB14 APOB PBDC1 LRRFIP2 PSMB7 IQGAP1 TRNT1 GET4 MSN CHAMP1 XRCC5 BCLAF1 SNRPA RECQL RBM12 PRRC1 GFPT1 GALK2 RTCA TRAP1 FNBP1L EGLN1 CAPNS1 MT1X ADNP SMARCA1 CLPB PELP1 SEPTIN6 NASP IPO4 RANGAP1 UBL4A YWHAZ SRSF7 MOB4 VAC14 STK38 AIMP2 CAPN7 PTBP1 TUBA4A FTO P3H1 STARD10 LZTFL1 INTS4 MT1F PCID2 CORO1A TJP1 AGFG1 STRBP CHERP NUMA1 DHX29 ALDOA SIRAL1 PPP4R3A GNAS SMAP2 EEF2 HARS1 SARS1 METRN UBE2Z NEO1 EEF1D FGG KIFBP KRT1 TBCA SH3GLB1 LDHA RAC1 CASK PHF6 EIF5 ATG3 AGO2 BNC2 LFNG HNRNPK NSUN2 A1BG SRPK2 IPO7 SEC24A PARK7 FGF20 ADAR CHMP4B EPS15L1 PAICS CRMP1 PSMB2 PTPRF PSMA4 COPB2 RSF1 SRP68 FARSB CHORDC1 BOP1 UBE2C DDX1 AK3 STEEP1 NACA SSRP1 DNAJA1 PRPF40A PSMD5 IGFBP4 NUDT21 PFDN1 HNRNPH1 CLASP2 ZW10 FDPS AP1M1 PPA1 COPS8 SEC23IP ASRGL1 CCDC50 MTAP PCMT1 G3BP1 CRYL1 DCTN3 TMPO GMPS WWOX PRPF6 RPRD1B EIF5B LTF POLA1 NUP155 LMNB2 LONP1 HDAC1 LRBA HNRNPM LARP1 CLEC11A FEN1 UACA DDX5 TUBGCP3 SNRPD1 CNP COPS3 TARS1 ARL8B FSCN1 MDH1 FXR1 NCBP1 MICAL1 CARS1 SMG1 NME1-NME2 ASNS ADAM10 CFAP20 EIF2B2 PABPC1 WBP11 S100A4 PELO YBX1 PCOLCE2 VTA1 RBM19 DLG1 DNM1L RAI14 ROCK1 ASMTL NFXL1 PLEC ARFIP1 UCHL1 COPS5 GGPS1 FBXO2 EIF5A2 IPO9 HSPG2 ANKMY2 UBE3A H1-0 PLS1 RTRAF RPL15 CLU TRIP10 AAR2 CFI OGFR SNU13 EIF4G2 RMDN1 CCT6A GMPR2 PPID PGGT1B RPS7 RPL27A MVD POLR2H XPO5 HSP90AA1 CHMP3 SHC1 EIF3M SRRT GTF2F1 RPS25 MYG1 CHST11 HMGA2 CLTB EML4 BCR PACS1 CYRIB RELA ARL3 CXCL6 DTD1 ZNF622 CSE1L RGN PQBP1 CMPK1 CCDC43 PLCG1 MTA1 EIF3E ANXA11 CUTC CARM1 ABI1 DOCK7 MAP1B MON2 CTNNA1 TSNAX PRDX1 ATP6V1E1 AIP TPD52 ORC2 ADAMTS7 HMGB3 PSMD11 UBE4A IMMT PYM1 CORO1C F2 IWS1 PARVA SPIN1 PGD HCFC1 DNAJC9 PLS3 ME2 LSM2 ZC3H15 MARS1 TP53BP1 EIF4A1 HSPA2 PPA2 CBX5 PRPF19 DDX42 SNRNP200 TMA16 CSTF2 CKMT1A POLD1 PSMG1 MTREX UTRN CPSF7 XRCC1 SRSF9 VPS36 HNRNPUL2 RPL23 IGBP1 OXR1 GINS1 LARP7 GGA3 ENO2 THUMPD1 RPL24 COL12A1 AP2M1 TAB1 GOLGA3 PFN1 STAMBP NONO MAPRE3 GTF2A2 LSM4 GABPA MAGEA4 EIF2S1 ADK LANCL1 AKR1A1 DDX21 CBX3 S100A10 MAP2K2 PFDN2 KLC1 PLG CDK5 PIK3C3 EIF2B3 PPP1R8 IRF2BPL CLEC3B ITIH1 OGT TNPO1 DDB1 CAPZA2 LRRC47 RBMXL1 ABHD17A PAK4 UBA3 SHOC2 MTMR9 RBX1 DERA MED24 AP3D1 ELAC2 FJX1 ENAH KPNA2 CA11 MIF ANKFY1 GLO1 MCM2 USP24 EIF3I CTBP2 CST3 GOLPH3 LAMP1 SMG9 VPS35 SNRPF PZP PAIP1 JPT1 HAGH ACTR10 PSMC1 EXOSC10 MVB12B MBD2 ARIH1 RNF2 LNPEP FAM91A1 TOLLIP MCMBP STMN1 PSMD7 USP39 ATG16L1 CKB PNN NOP58 RTCB PSMA2 POLR2L UCHL3 DSTN GLRX3 CYFIP1 GAPVD1 OTUD6B LYPLA1 DDI2 DIAPH1 OPA1 MYCBP TSN EEF1A1 TRIP12 NRG1 ARHGDIA ETFB UNK RPL28 POLR2A RNH1 TPP1 HMCN1 ADAT3 PAM ARCN1 RBM25 COG4 ACIN1 LRCH3 ANXA6 PAF1 NAP1L1 CARS2 CHMP1B PPP6C RPS23 COL5A2 UBQLN1 POP7 KHSRP RBM8A MGMT CCDC80 LCAT LYPLA2 PICALM RBM10 PABPC4 RPS14 SUMO1 RAB8A LIN7C DNAAF10 SUPT16H NIBAN2 POLR1B IPO13 HSPA13 USP13 CSTF3 GPS1 FAS SNX3 PDLIM7 USO1 CDK17 HNRNPDL RAN XPOT DIDO1 RABGGTB ST3GAL5 NAA50 POLR1D UFD1 OSGEP UBE2L3 ANGPT2 RPS15A RNASEH2A AIMP1 BAG6 ADH5 NEDD1 MATR3 COL1A1 H3-3A XPO1 VRK2 AAK1 MEAK7 PPM1A DCPS HP1BP3 LRRC40 GNL1 RAVER1 ABCE1 SEPTIN8 WDR5 TUBA1C BLOC1S3 COL6A3 IAH1 PPIP5K2 GFUS DACH1 UCHL5 NUDT19 TUBB2B APOM PRDX6 EPRS1 CDC40 LUC7L3 NLE1 HECTD1 HBB ZC3H14 NAE1 FNTA SERPINH1 TWF2 ACTN4 CCT2 GLA FAT4 CD109 EFHD1 TWF1 CACYBP SACS PRDX3 SMARCC2 IDH1 HNRNPLL TPP2 CTSV PRKAR1A EXOSC1 VPS28 MACROH2A1 THBS1 ACP1 TGFB2 PTGES3 LSM6 COL11A1 RPL13A TLE1 ZNF706 HNRNPR COPS7A KDM4A HGS DDX3X CHID1 RPL21 POTEI PSMD9 RBM26 UBE2E1 NUDT16 ANGPTL4 PRPS2 TIMP2 DCTN4 SEC23A XRCC4 NUP93 CLTA MFGE8 REXO2 ISG15 GFPT2 PPT1 EIF2B1 COG1 SRP9 PACSIN2 AHCY RPS16 SCLY SERPIND1 RANBP1 LRRC20 PRKACA TBCB SNAPIN DR1 ARL8A PRP4K HAT1 CBFB WDR45B QKI PLAA SNX2 PHGDH SERPINA7 VPS26B QDPR TFPI GNB4 RUFY1 STK3 HMGCS1 EXOSC4 MCM3 ELMO2 MARCKS PREP LSM12 MED15 SDSL NFYC UMPS CAST NSFL1C CCNK CIAO3 DPP9 MTA2 CCT5 GTF3C4 HNRNPU ACO1 RPS3 PGAM1 EMG1 NOP56 HSPE1 FARP1 IFT27 RPLP1 DHX8 BPNT1 COPB1 RPL36 NEDD4L RBBP7 C5 PDIA3 VPS37B PPP1R12A NHERF1 VPS13C DENR SMARCE1 AP1G1 SPTAN1 CFDP1 RRAS SAP30BP ACTR3 IMPDH2 NOTCH3 BUD31 SBNO1 NCS1 TGM2 UGDH DDX39A PMM2 RPL18 MACF1 BABAM2 HDGFL3 FSD1 U2SURP PITPNA RPS17 LRRC57 YWHAG HMGB2 TIMP1 TBC1D24 UBE2I TOMM20 PRIM2 PRKCA MCM5 AIDA RPLP2 EDN1 PSMC4 ADAMTSL1 PSMD6 RHOA EXOSC6 RABL6 GOT2 LSM7 DDX27 FUBP3 ABRAXAS2 RBM39 NCOA5 TNPO3 PM20D2 DNAJC17 CSK INPPL1 POLR1A DRAP1 RRM1 RPL10A SMCHD1 PPWD1 SNF8 FLNA L3HYPDH WNK1 ALKBH5 PTK7 CAMK2D ST6GAL1 FKBP4 APIP CLUH WDR87 ANKRD40 CPSF2 ARHGEF1 RABGAP1 RPS6 OGN SRSF1 DUSP12 CUL4A RPL7A MBTPS1 TOP2A ISYNA1 GCFC2 GAPDH CDK1 THOC1 MYH9 PPP2R2A EIF3C CPNE3 EIF1AY KIF4A COCH TBCE DNMT1 MYEF2 MYH14 SYMPK GALK1 IST1 HEXB CORO7 MYH10 CTR9 SRM TXNL1 NAPA DPYSL4 SEPTIN11 RAD21 PBK GPALPP1 DCTN1 KIF1A RIOX2 DIS3 USP9X EPB41L2 PRKAR2A VPS33B NUDT9 UBAP2 PPP2CA SGTA MVB12A RPA1 LASP1 PPP1R14B XPNPEP1 ATP5F1A RPL6 PSAP EHD1 APRT PPME1 NCKAP1 SMARCB1 AGO1 DDX46 RBM22 NPEPPS NF2 TXNRD1 PRDX4 PRPSAP1 NMD3 TIGAR COASY RAP1B MAT2A AFP GSPT1 RPL14 TRAPPC3 RAB6B ELOC RNF7 SEPTIN7 RPL13 GART CDV3 NXN GRHPR RANBP2 LUC7L RPS12 DHX15 PDCL3 APPL1 RAB3GAP2 PPIH BAZ1B DNAJA2 PSMA3 RAB35 BOLA2 AGRN LSM8 EIF4G3 CXADR FLNB

Column: media-2.xlsx-LibraryDIA_2__DIA-NN_R1-Supplemental_Data_S1_Single-run_result_LibraryDIA_2__DIA-NN_Replicate_1
Genes (1449): MFGE8 HSP90B1 POLR1F USP15 DNAJC9 LSM2 MGAT1 PGLS CYRIB DDX21 RPL8 GARS1 ADSL VBP1 RAP1B ACTR2 LUM MTA1 EIF5A AP1M1 LTBP4 MYH9 DCTN4 COPB2 PPIB APPL1 DIDO1 DPP9 SNRPA NPM3 PSMD9 RPL30 GNAI2 HNRNPDL CAPNS1 YWHAG ARHGDIA SNRPB2 MDH1 NONO RPS20 H4C1 NCOA5 COL6A1 PIN4 RPL11 NAMPT KHSRP MRTO4 TRIM25 CNOT1 TMOD3 CACYBP COPG2 VAT1 DTD1 PKM IRF2BPL UBLCP1 LYPLAL1 LARP7 GLO1 PRPSAP2 FHL2 PRKAR1A PRKG1 RAD50 XRCC5 KARS1 SHTN1 ABI1 UCHL5 CNBP RHOC CKB G3BP2 H1-0 TENM2 MACF1 EML1 ARHGAP1 MVP POLR1C PURB ESYT1 PRDX3 HBA1 EXOSC8 RPA2 NUP50 RPA1 TSG101 PCOLCE2 PFN2 SYNCRIP RBMX ACTL6A UBQLN4 RBM8A PITPNA ATP6AP2 RPS12 HSPD1 CHMP1A SH3PXD2B PPP2R5E BRCC3 PPA2 AHSG DSTN SEMA3A TENM3 MDK ARPC2 CBS STRN3 CRKL HSPA8 GEMIN5 ESD MVD RPS14 LRRC40 ENY2 XRN2 AGO1 SEPHS1 TPT1 SEPTIN7 BASP1 ZNF706 WARS1 DRAP1 PFAS HSPA4 EIF3H NXN PDAP1 NRG1 FLNA CHMP1B NAE1 AP3D1 SRSF3 EXOSC7 MGAT5 COL6A2 FBLN1 PMM2 HSP90AB1 RPS3A DUSP3 COL5A2 TIA1 PSME3 RHOA NRDC RANGAP1 NARS1 UBR4 DNAJA2 NUP88 PABPC4 STK26 GNAS MAPK1 H1-5 CUL5 PAK2 AFDN NUDT21 PSMA3 MAP2K2 UFM1 USP39 KLC2 FAT1 RAP1GDS1 OSGEP CUTC GNB1 FSCN1 SF1 HSPA4L PSMD5 FSD1 ACAT1 PRPF19 TATDN1 ARID3A TIMP1 GPS1 MSH2 NACA NMT1 ELOC IWS1 ARPC5 BTF3 CBX3 CARS1 LAP3 STAT5B MYG1 BUD31 RAB7A ARCN1 SRI PSMD4 STRAP ELAVL1 HGS IARS1 GTF2I PLCB3 ADGRG6 THBS1 UBE2L3 SPG21 CLTA EEF2 WDR5 DCPS GDI2 PPP6C LANCL1 HMOX1 TUBB6 CCT2 RTN4 CAPZA1 HNRNPD PTBP2 PHF6 THYN1 FKBP3 HMGB1 PSMD6 PRDX1 KRT1 CCNK EIF2B2 PICALM RAB3GAP1 HNRNPF UBE2K MOB3A WASF2 TUBB3 FKBP1A SHC1 NUCB1 PPA1 SRP9 DACH1 GLRX3 GPHN MCM7 RPL3 PLOD3 PSMB4 EHD4 HDAC1 SRSF2 DCTN2 DHX15 APLP2 PAFAH1B1 CCT7 RTCB KHDRBS1 PAPSS1 CTPS1 SEMA3D RAB1A MTHFD1 SART3 HSPE1 CSTB GIPC1 ASRGL1 MTREX PPP2R2A HSPA1L MMP11 DEK LARS1 DYNLRB1 EIF3L CBX1 SORD XPO5 DIS3 EWSR1 SARS1 ARL8A ASNS LTA4H NSUN2 PPIA OGFR RBM10 GAMT TCEA1 GSTO1 CBL RNMT EFHD2 TIMP2 SRRM2 NUCLEOLIN ENAH RECQL XRCC6 PLOD1 CNDP2 SMG9 SUMO2 INTS13 DARS1 EIF3A CCT5 MCM3 DNAJB4 DNAJC7 RTCA IGFBP4 DTYMK CDV3 ASPSCR1 MCM5 HINT1 HSPH1 ARL3 CLASP1 TCOF1 CNN3 HMGA1 LTBP1 PLAT XPNPEP1 TUBB SMC4 HMGCL RBM3 CCT8 TAF10 WDR1 UFD1 CASP3 CDK1 ETFB FARSB PPM1G FLYWCH2 PUF60 SF3B3 APOH SCFD1 SERPINF1 PDLIM5 PSAT1 CCDC25 METAP2 RPL7A SERPINA7 HDAC2 SETD3 STXBP1 PPP2R1A TUBB4B COL1A2 MTA2 RPS7 TP53I3 AGO2 IAH1 ITIH4 BOLA2 SF3A1 TFRC PPIH AIFM1 PDLIM7 VPS35 COL6A3 GANAB IGF2BP3 MARCKSL1 RPL13 PSMB7 SFPQ MCMBP SMARCC1 CPSF1 RPL24 EXOSC6 RPL9 RPL18A LRRC59 GC BRD9 PLCG2 CUL2 CST3 TGFB1 COPS2 PSMD8 RACK1 STAMBP ARID1A SND1 ASMTL GART BLOC1S1 BMP4 THRAP3 NAPA SPTAN1 LYPLA2 MAP4 LRRC47 TMPO CAPN1 RPL18 ZYX PDIA3 RUVBL1 CSDE1 RPS16 MAT2A NUDC CFL2 APLP1 TXNL1 RAB5C LIMS1 HMGA2 GLG1 PRMT5 SMARCD1 SEC13 RBX1 SUGT1 HNRNPAB SEC31A HK1 DDX39B UBE2V2 PLCG1 EIF4E OLA1 CRMP1 QRICH1 NUMA1 TOP1 DYNLL1 MYH10 POLA1 QTRT1 USP14 ATP6V1H NPM1 WTAP NCBP1 LYPLA1 DBNL PSMD7 RTRAF AIMP2 CLU ACTN4 EEF1D BCAR1 MARS1 OTUB1 ALDOA HABP2 PPWD1 ITPA PSMB1 TAF15 UBFD1 XPO1 TPI1 RPS25 AHNAK DDX3X BUB3 RRM1 FXR1 ISG15 FEN1 SF3B6 DYNC1I2 ANGPT2 WDR82 HNRNPUL2 CFAP20 NASP CDC73 PTPN23 COPS5 PPCS DNMT1 TGFB2 GNE GLA TRAPPC3 AHSA1 GAPDH PPP1CB CAPRIN1 DHX9 TWF2 IST1 NECAP2 THBS4 NPEPPS ACBD3 IGF2 OXR1 PSAP COL11A1 PACSIN3 TSN DDX6 HOOK3 GGPS1 COPE ADH5 F2 TSLIG3B XPOT KRT2 TKFC PSMA1 STRN DDX46 AP3S1 TIMM13 DLG1 CDC37 SF3B2 DOCK7 PPID PSMD13 NME2 ARPC1A ICAM5 ACP1 RBM12 EIF4A1 ECHS1 HSPBP1 RPL10 CHST14 GGA3 PFDN2 TMA7 PRPS2 PSMD14 ALDH7A1 MTDH PSMC4 PSME1 EIF3F PNN JPT2 PGK1 USO1 DUT RAB1B RPL35A A2M TJP1 ATP6V1A DDI2 SERBP1 AMPD2 NOTCH2 KPNA3 GFPT1 ENO1 TUBB2A RPS5 FSTL3 ADISSP USP5 SNRNP200 AAK1 LGALS3 FUBP1 PGD CSTF1 SWAP70 GNB2 LMNA USP9X EEF1E1 SPTBN1 PTBP1 NELFA HSPA5 ILK PAIP1 UBE2Z FIS1 AP1B1 PLEC HDGFL2 ACTN1 G6PD CPNE1 PA2G4 SLK SMU1 NAA50 TKT ARL8B SYMPK DCTD EHD1 CLIC1 ITIH2 CTNNA1 SNX2 LUC7L2 TCERG1 SNRPD3 DDAH2 PARP1 HDLBP ST13 FLNC UBE2I SEC24C MAPT SMAD4 NDRG3 PPP1CA USP8 SSB COPS4 ATXN10 B4GALNT1 VCP QSOX1 RO60 SERPIND1 PDIA6 CWF19L1 PPIL1 PRRC1 ENO2 PTP4A2 DDX5 SERPINE1 UBE2S SEPTIN11 DRG1 S100A11 TRIP13 CCT3 SNX6 OPA1 RPS15A PAFAH1B3 PRKAR2A IGF2BP1 CDC42 TBCB PSMD11 MYL6 SHPK RANBP1 CBFB COPS7B LRRFIP1 CKMT1A SKP1 CCT6A NSFL1C EML4 ANXA6 APEX1 TP53BP1 PPAT GOLPH3 AIP PSMF1 CAD SRPK1 SERPINH1 CSTF3 EXOSC2 MBTPS1 VPS36 ZNF428 PDCD6 MSN EIF2S2 OSBP ELP1 STK24 RNH1 NRBP1 DNM1L GNPNAT1 EEF1B2 NELFCD UBA6 COTL1 BAX POLR2E ADAR CSRP2 HCFC1 TFPI PSMC2 HARS1 EPHA2 SRP54 RAN TOM1L1 UBA3 RPL35 RAVER1 TALDO1 ITIH3 DNAJA1 CORO1A THUMPD1 RRP9 RTN4RL1 GSK3A PPP5C IRGQ NOP2 THOC6 GMPR2 MATR3 SRSF1 HMGB2 YAP1 NOP56 LSM3 LDHA SMARCA5 TRAP1 RARS1 RNPEP PACSIN2 DST RCC2 ADAM10 RAB2A FN3K ARHGAP12 UBE2N FASN CYCS CPSF4 ESYT2 EIF3D POTEF TIAL1 ADSS2 STMN1 GNAI1 RPS8 USP7 AP2A1 PRPF4 CLASP2 BCCIP RCC1 TAGLN2 CRIP2 GIT1 CSTF2T NIBAN2 FN1 MMP10 ATP5F1B SMC2 CLEC3B AP2M1 MAPRE1 CLEC11A CAST SF3A3 ERP29 RPL4 HMGB3 SRP72 SUPT16H DYNC1LI2 AIMP1 HNRNPA2B1 RSU1 AK2 RPL22 DR1 EIF1AX CRLF1 SEPTIN2 AKR1A1 TGM2 WDR33 SH3GL1 MAGEA4 CORO7 RPL27 CORO1C MCM2 HSPA13 APRT NLE1 PABPC1 PREP VAPA PDLIM1 PSIP1 TRMT1 DAG1 EIF2S3 EIF4A3 AP1S1 TNPO3 HBB TTC1 ATP6V1D BACC1 LDHB CUL1 EIF2B4 HNRNPR PSMC5 PLS1 SAFB KIFBP EIF3B AFP RPS3 PSMC6 ACTR3 FUS SPAG7 EIF4G1 TUBB2B SUB1 RPLP2 CYFIP1 ISYNA1 CSK TMEM132A ISOC1 PLAA PSMC1 NAA15 EDF1 RBM39 CLIC4 NAA20 ROCK2 SRM PDGFC EIF6 FERMT2 SNRPE PLG HUWE1 RPL14 WDR48 UBE2M RNPS1 PSME2 STAT1 CAPN2 CCAR1 LGALS1 PSPC1 CORO1B SAE1 LSM8 FNBP1L TFG SDCBP PDCD6IP CCT4 RPRD1A HDGF EIF3E EPB41L2 CTSB SUPT5H COCH IPO4 ARPC1B CPOX CPSF6 TUBA4A COL3A1 PFDN5 RPS23 KDM1A CTSV HSPA6 CAP1 GALK1 CCN2 SRRT PITPNB SMARCD2 HNRNPM DBN1 WDR13 SEPTIN9 GPI COPG1 ATP6V1B2 LTBP3 DENR GSTK1 SMC3 RANBP3 SNX1 BRK1 CSNK2B HNRNPH1 PPP1R12A TRMT112 CTNNB1 LSM4 CSE1L ARPC5L PLRG1 RPS11 METAP1 LASP1 UBQLN1 DIAPH1 NHERF1 EEF1A2 FLNB GCN1 SPAG9 NPLOC4 CLTC ZNF326 ANGPTL4 PSMA5 TRIP12 TNPO1 ATIC ACTC1 ARIH1 SUPT6H NCKAP1 POLR2L FAM3C SNRNP70 SRSF7 ANXA2 CIAPIN1 RAP2B YWHAE CFDP1 CMPK1 MCM4 UBA1 ARPC3 COPZ1 PCBP2 ZC3HAV1L RAB6A RANBP2 ILF2 RPS21 DYNLT1 FKBP4 RPL10A MRI1 COPS3 COL1A1 CCAR2 GTF2F2 HNRNPH3 ALB PALLD SERPINB6 SF3A2 DDX42 TK1 PDCD10 PCBP3 KPNA6 MANF PTPRF GSR PRRC2A PPME1 RPS6 LAMB2 CHORDC1 EIF5 PCBP1 EXOSC9 PAM RPRD1B THBS3 PSMG2 PCNP POLR1A SNRPD1 VPS26A CLUH FGF20 PSMA7 GYG1 TRIM28 CHMP2A STIP1 PGM3 COPS8 CFL1 ACOT13 RAD21 PSMB6 EIF3J EPHA7 TPD52 RRBP1 SGTA VIM COPB1 NOTCH3 SEC24B GET3 ABCE1 HNRNPL PDIA4 EIF2B3 APP VPS29 LRRC57 QARS1 PFDN6 DNAJC8 RAC3 AP3B1 USP24 FTSJ1 RPL12 ACOT7 HPF1 LMNB1 HP1BP3 SF3B1 HMCN1 PPP2CA YWHAZ NEK9 RDX PTPRS YLPM1 GRN PAF1 PCOLCE IPO7 CAB39 TARS1 SMC1A LZTFL1 DDX23 SEPTIN3 ARHGAP17 GTF2F1 PSMB5 RPS27A ABCF1 STAM2 SMAP1 EIF1AY RPLP0 BLVRB SNAPIN MCTS1 PLIN3 CHST3 PSMG1 BZW2 CUL3 EIF4B SBDS CAMK2D PFKP ACO2 LMNB2 EZR MET UBE2E1 HSPA9 CKAP5 RNASEH2A HNRNPC HNRNPA3 ROBO1 ECPAS XPO7 CAND1 PCNA TPR GRHPR NSF EFTUD2 RALY ZNF207 IGF2R CSNK1A1 HEXB MAP7D1 DCTN3 CCDC22 UGDH RBBP4 PRKACA GMPS ECHDC1 KLC1 KRT9 ARPC4 PHGDH NANS GCA DNAJC17 DNM2 L3HYPDH NAP1L4 LIN7C CAP2 ALDH1A1 ACIN1 RBBP7 EIF2S1 IDH1 QKI DPYSL2 YBX1 AKAP12 GSK3B PYCR3 AKR7A2 PSMB2 PRMT3 OGT MED20 CLSTN1 RPS18 G3BP1 AGFG1 YTHDF2 TPD52L2 TXNRD1 VAC14 SNRPA1 YWHAQ RPL23 NUCKS1 PFN1 IMPDH2 ELOB DCK LCMT1 NUP62 ATP6V1C1 GSTM3 RTF1 CHRAC1 UBA2 ZC3H15 CS AP2A2 SEMA3C DCTN1 PGM1 ROCK1 GPC1 EIF3M EIF2A ZRANB2 KIF5B TCP1 TOMM70 SEC23IP BRD4 RSL1D1 VTA1 LOXL2 CBX5 EPRS1 DDB1 PARVA UPF1 GSTP1 FTO AP2B1 TBCD DDX17 GGH RPS9 ACLY IQGAP1 MTMR6 TUBB4A MAP1B PUS7 EEF1A1 TES SMARCC2 HDGFL3 PSMC3 NAP1L1 IPO9 AHCY PYGL HIBCH SRRM1 RAE1 KPNB1 IGFBPL1 RPL17 HSP90AA1 KDM4A ATG5 AK1 UNC45A ACACA RPS4X APOE PTK7 FDPS USP10 HAT1 EXOSC5 FBL PYM1 APOB RPS2 PTGES3 SHMT1 RPL6 CLINT1 SNRNP40 PSMB3 LSM6 BSG PRDX6 MDH2 TOMM20 PLPBP SRP14 HMGCS1 EIF3K PSMD12 RPL29 VASP EIF3I PFKL COL18A1 MCM6 UBL4A DYNC1LI1 VPS4B YBX3 PSMA6 KTN1 C3 SMARCE1 ALYREF ACTR1A BLVRA RHOG ADAMTSL1 APIP ENSA TTC23L DDX1 EPS15L1 SPR PARK7 AGRN PTPN11 NUP54 FJX1 GDF15 PGAM1 RTBDN NIT2 EPN2 CASK ZFR PAXX COPS7A ADK AP3M1 GASK1B GATAD2A MBNL1 PEBP1 DNAJB1 HNRNPUL1 SMS KRT10 TBL1XR1 PRMT1 ALDH9A1 RAC1 UBE2O NAA10 VCL SNRPD2 TWF1 VARS1 FLII NME1 IPO5 PSMD2 ZNF622 CPSF3 CTBP2 PRPS1 HNRNPK GMPPB POLE3 COPS6 NUTF2 PRPF40A LPP FAHD1 KPNA2 SNU13 BAG6 API5 RPSA EFEMP1 LUC7L3 CSTF2 YARS1 PSMD3 CPSF2 U2SURP EIF4G2 PPP2R5D SMARCA1 RBM25 AARS1 PTK2 ERH CUL4A EEA1 EIF5B PHF5A PRIM1 GSPT1 CMAS GSN CHD4 PFDN4 ERI3 CHERP POSTN COPA PPT1 STMN2 DYNLL2 UGP2 GAPVD1 CSRP1 H1-1 ARF4 RPL7 PSMD1 PAICS CTBP1 UMPS HNRNPU RUVBL2 ANXA1 NHLRC2 ITGB1 UBE2T CCDC80 DYNC1H1 PLAU SARNP ALDOC CHID1 ETF1 SF3B5 MACROH2A1 PSMA4 RPL5 PYGB IGFBP2 CRK CAPZB TTLL12 TLN1 CAPZA2 PBDC1 EEF1G ETFA MID1 HSPG2 PRKDC PPP1R7 HNRNPA1 DKK1 RABGAP1 PSMA2 RPL19 PRPF8 ADGRL2 CNP MOV10 METRNL BAG3 TUBA1A NUP93 SEC23A DAZAP1 COL12A1 ILF3 BZW1 HSPB1 LONP1 TUBA1C U2AF2 SLC25A15 EIF4A2 CHST11 FARSA SSRP1 ACTR1B RPL23A CD81 CNN2
